Gene lists read by software from the paper's tables and supplementary files (Rummagene). Names were converted to human gene symbols, whatever the organism studied; row order is not kept.

Genes (21): CD38, CASP8, NFKBIA, CSF2RB, ABL1, NFKBIE, BTK, CSF2, BCL10, EP300, MYB, CREBBP, CD19, B2M, IL32, LCP1, CYLD, CSF1R, FAS, CARD11, MYC
Column: 41408_2019_195_MOESM1_ESM.docx-0-Gene_name
Caption: the relapse biopsy, comparing each duplicated sample and discarding non-concordant variants. From each case, **1**  Supplementary Appendix

Genes (14): PTPN1, SOCS1, TRAF3, REL, STAT6, STAT3, NOTCH1, PIK3CD, RET, TP53, SMARCA4, NUMA1, TNFAIP3, SH3BP5
Column: 41408_2019_195_MOESM1_ESM.docx-1-Gene_name
Caption: the relapse biopsy, comparing each duplicated sample and discarding non-concordant variants. From each case, **1**  Supplementary Appendix

Genes (13): CSF1R, CSF2RB, CARD11, STAT6, TRAF3, RET, EP300, CREBBP, TNFAIP3, TP53, ABL1, REL, SMARCA4
Column: 41408_2019_195_MOESM1_ESM.docx-2-Gene_ID
Caption: the relapse biopsy, comparing each duplicated sample and discarding non-concordant variants. From each case, **1**  Supplementary Appendix

Genes (16): EP300, MYC, CARD11, NFKBIA, NOTCH1, SMARCA4, TP53, STAT3, NUMA1, B2M, MYB, CYLD, CSF1R, CREBBP, CSF2RB, LCP1
Column: 41408_2019_195_MOESM1_ESM.docx-3-Gene_ID
Caption: the relapse biopsy, comparing each duplicated sample and discarding non-concordant variants. From each case, **1**  Supplementary Appendix

Paper: PMC6411728
